Paper: PMC3536580
Source: Rummagene, which extracts columns of genes from supplementary tables. Genes are given as human symbols even where the study used another organism, and not in the table's order.

Column: 1471-2334-12-327.nxml--Symbols
Caption: as shown in Figure 6. At 20 h postinfection, only 2 genes (c-Fos and IFN-β**1**)  Differential apoptotic gene expressions of RD cells in response to EV71 infection at 8 and 20 h postinfectionACIN1AIFM1AIFM2Akt1Akt2Akt3APAF1API5Bcl-2BIRC2BIRC3Caspase-3Caspase-4Caspase-7Caspase-8Caspase-9Caspase-10Caspase-12CD5CD70CD40LCD24CD27c-Fosc-JunCIDEACIDEBDAPK1DAPK2DAPK3DFFAE2F1E2F2EGFRENDOGERBB3FADDFasLFasIFN-α2IFN-β1IGF1IGF1 RIKBKBIKBKGIL-10IL-1αIL-1βIL-2IL-4IL-6RIL-7IRAK1JAK2MAP3K1MAP3K5MAP2K4MAP2K7MAPK1MAPK3MAPK8MAPK9MYD88NF-κB1NF-κB3NF-κBIANTRK1PDCD1PDCD4PDCD 7PI3K-αPI3K-γPIK3R2PPP3R1RIPK1STAT1STAT5ASTAT5BTGFB1TNF-αTNFRSF10ATNFRSF10BP53XIAP
Genes (59): ACIN1, AIFM1, AIFM2, APAF1, API5, BCL2, BIRC2, BIRC3, CD24, CD27, CD40LG, CD5, CD70, CIDEA, CIDEB, DAPK1, DAPK2, DAPK3, DFFA, E2F1, E2F2, EGFR, ENDOG, ERBB3, FADD, IGF1, IKBKB, IKBKG, IL10, IL2, IL4, IL6R, IL7, IRAK1, JAK2, JUN, MAP2K4, MAP2K7, MAP3K1, MAP3K5, MAPK1, MAPK3, MAPK8, MAPK9, MYD88, NTRK1, PDCD1, PDCD4, PIK3R2, PPP3R1, RIPK1, STAT1, STAT5A, STAT5B, TGFB1, TNFRSF10A, TNFRSF10B, TP53, XIAP
